Gene lists read by software from the paper's tables and supplementary files (Rummagene). Names were converted to human gene symbols, whatever the organism studied; row order is not kept.

Genes (23): PLCB2, ZNF480, ATXN2L, TRABD, SHANK3, DAP, RAE1, HIC2, MSMO1, QSOX1, ZFP41, GH2, STX17, HOXD10, DRP2, HOXC10, ZBTB7B, NFATC1, PIM1, CAMK2G, JAZF1, WNT7A, SOX1
Column: gkx1178.nxml--Unnamed_0
Caption: The last column of Table **2**  Thermal and pH stability of the genomic i-motif candidate oligonucleotides used in this studyNotationAC017019.1AC018878.3ATXN2LCAMK2GDAPDRP2DUX4L22GH2HIC2HOXC10HOXD10JAZF1MSMO1NFATC1PIM1PLCB2QSOX1RAE1RUNX1–1RUNX1–2RUNX1–3SHANK1bSHANK3SHANK3bSNORD112SOX1STX17Tandem Repeat (LA16c-OS12.2)TRABDWNT7AZBTB7BZFP41ZNF480

Paper: PMC5728391
